Paper: PMC11134693
Source: Rummagene, which extracts columns of genes from supplementary tables. Genes are given as human symbols even where the study used another organism, and not in the table's order.

Column: 40359_2024_Article_1809.nxml-Table_1-Item
Genes (7): WHR1, C6orf47, CLIC1, GPANK1, PRB3, BAG6, MSH5
